Paper: PMC10630512
Source: Rummagene, which extracts columns of genes from supplementary tables. Genes are given as human symbols even where the study used another organism, and not in the table's order.

Column: 41598_2023_45558_MOESM1_ESM.docx-0-gene
Caption: Previous research has used 69 genes to be the NETs-initial biomarkers2**1**  Supplementary Table 1
Genes (49): AKT1, AKT2, ALPL, ATG7, BST1, CEACAM3, CLEC6A, CREB5, CRISPLD2, CSF3, CTSG, CYBB, CYP4F3, DNASE1, ELANE, ENTPD4, F3, FCAR, FPR1, FPR2, G0S2, HMGB1, HPSE, IL17A, IL1B, IL6, IRAK4, ITGAM, ITGB2, KCNJ15, KCNN3, MAPK3, MGAM, MME, MMP9, MPO, RIPK1, RIPK3, SELP, SELPLG, SIGLEC14, SIGLEC5, SLC22A4, SLC25A37, TECPR2, TLR2, TLR7, TLR8, TNFRSF10C
